Gene lists read by software from the paper's tables and supplementary files (Rummagene). Names were converted to human gene symbols, whatever the organism studied; row order is not kept.

Genes (23): PLG FGB PROS1 SERPINC1 SERPING1 F7 GP5 F2 F10 SERPIND1 F9 PROC F3 F13A1 F12 CLEC3B SERPINF2 VTN FGA F11 F13B FGG CPB2
Column: v1.xml-TABLE_2-Gene

Genes (7): F12 F2 SERPINF2 F7 SERPING1 GP5 F3
Column: v1.xml-TABLE_3-Gene

Paper: PMC5567780
